Paper: PMC12125334
Gene lists read by software from the paper's tables and supplementary files (Rummagene). Names were converted to human gene symbols, whatever the organism studied; row order is not kept.

Column: 41598_2025_1187_MOESM1_ESM.xls-Table_S3-Unnamed_6
Genes (309): KLHL26, SAMD11, GLDC, CRTC1, SLFN14, MC4R, KRT26, TRIM62, NCR3, ADRA2B, MORF4L2, THRB, MBNL1, AGRN, KXD1, TRMT2A, JAKMIP3, SP5, TLE5, AIFM2, MTMR11, IVD, SNRPN, TDRKH, CRYBA4, PARP2, HMGN3, PHIP, UCHL3, AP2B1, SNX27, CELF3, RTN4R, GPI, XRCC4, PDCD2L, TYSND1, SV2A, KLHL12, RORC, MRTFB, PIP4K2B, ANO10, ZNF470, SMPD3, RBPMS2, NPFFR1, TMEM130, MLLT6, ZNF75D, PCGF2, CKB, RABIF, KRT40, COMMD6, RNF223, ITPRIPL1, ARVCF, KRT12, KLHDC2, MPV17L2, THEM5, IKBKB, APOM, PKP1, C2CD4D, TCEAL4, PLEKHN1, LTA, METTL18, ANKRD63, PTPN23, SCARB1, ATRIP, NPDC1, LINGO4, MRPL9, MGAT2, ATP9A, KLHDC1, SMIM17, PPP1R13B, XRCC3, NBEAL2, ATP6V1G2, ZNF554, CADM1, AIF1, ZNF362, PRRC2A, CCNB1IP1, OTUD7B, PHAX, RANBP1, POU2AF3, RIIAD1, EPHA8, SPMIP10, PSMB3, CTSV, TMEM167A, TMEM88, CA5A, KRT23, DUSP2, DNAAF2, SNRK, COMP, TMEM127, ZCCHC13, LMO7, FUT7, HNF1A, KLF13, KRT39, ZDHHC8, SNURF, ISG15, ZNF782, SPDL1, PRSS16, TREX1, COA8, COMT, C1QA, COL7A1, WTIP, CIAO1, GIT2, POU6F1, MOB2, ADIPOR1, SLFN12, CNTROB, PPA1, CHD3, CSNK2B, DDX39B, TCEAL3, OASL, TNF, UCN2, THEM4, KNSTRN, GRAMD2B, PIF1, POU2AF1, FXYD4, MAML1, SCYL3, TPD52L3, SLFN11, VDAC3, SLC7A6, DNAH2, BRI3BP, RPTN, GARRE1, ZC3H11A, MYC, PAEP, MYO3B, POLE2, UBA2, SHISA5, SLC20A2, ALDH7A1, CT55, UBC, KRT27, BOLA1, GPANK1, SAPCD2, RNF144A, LY6G5C, ZBED6, AZIN2, MGAT4B, ZNF322, KRT25, BUB1B, LETMD1, OAZ2, PLCB2, ABCA2, SETD2, PGPEP1, PRMT7, DST, PARN, KRT20, CISD3, ZNF835, LY6G5B, IGFN1, TXNRD2, LTB, KLHL17, KDM6B, CRYBB1, TTC5, UHRF2, BEND6, THOP1, ZNF469, BAG5, KRTAP15-1, CRLF1, NOC2L, RTL1, ADAMTS9, SLC39A3, PFKFB4, DHX37, TFCP2, ADAMTS12, CSRNP2, LSM4, ARF6, KLHL33, DOCK2, RPL36AL, KCNAB3, LRR1, SNRNP200, BTN3A3, ENTPD2, MAGEF1, SGTA, BNIP3, PLXNB1, JUND, NAA38, LAX1, DAB2IP, KLHL18, SF3B4, RALGDS, PEX12, TARS1, RPS29, DISP2, KRT10, NPTX2, TRAPPC1, SAR1A, RAD51C, HFE, DPP7, BARX2, IL33, HS6ST1, DUSP8, RGS3, TCHH, PLEKHO2, FAT1, TCHP, CCDC51, ANKRD13A, TEP1, OAZ3, ZBTB40, LST1, TLE2, ATP2B4, SLC7A6OS, ASTL, BANP, SQSTM1, ZNF71, PDE4C, GAD1, GRIN1, POLB, HES4, NEMF, LTC4S, UBA52, TRMT61A, ZNF451, TCHHL1, NFKBIL1, TEX14, TCEAL1, PAK6, OSGEP, ZNF449, NCAPH, STARD7, KIF9, PERM1, ZNF609, GBGT1, TLE6, GNB1L, UAP1L1, IQCN, KIFAP3, BAG6, KRTAP3-1, TPST2, VPS8, CWC25, TMEM59L, ZFYVE21, RAB3A, TBC1D9B, MCCD1

Column: 41598_2025_1187_MOESM1_ESM.xls-Table_S4-Unnamed_5
Genes (113): ANKRD13C, MT-CYB, TRPA1, CD28, KLF2, GABRB1, GABRA3, SLC35G6, LRIT1, AGT, GEM, KRT24, FAM131B, ACOD1, ZNF845, OAZ3, ZBED2, SPESP1, GZMA, NR4A1, LY6G6F, RGS18, ADPRHL1, CYTIP, DES, GRID2, FEN1, MORN5, LIMD2, IL17A, BTLA, CHGA, UCN, MFSD2A, MT-CO2, IRF4, ARHGAP30, SDHAF3, FOSB, RGS3, SPIC, MMP1, INKA2, MT-ND4, CXCR1, FAM177B, WDR88, CEP128, PLAC8, IFIT2, KLK10, NR4A2, PTPRCAP, SELL, SDS, CXCL8, UCP2, SERPINE1, FOXC2, SERPINA11, EIF2AK1, TREML1, FGG, NFKBIE, RFX2, FCN1, MS4A8, PRG4, FXYD4, ATP2A3, ZNF570, ATRIP, TFF1, LYN, SRGN, RIPOR2, HES3, SOCS3, CNTN2, NKX1-1, NR4A3, CA3, TPPP, CSF3R, MT-ATP8, PIP5KL1, PROP1, ACAP1, ADGRE5, LMAN1L, CIMIP4, P2RY8, MT-ND1, CCR7, CSNK2A2, GRIN2D, TUBB1, KCNE3, GCA, NFE2, PRICKLE4, OLIG3, C5AR1, SFRP4, SLN, ANKRD23, FCRL1, TSPAN8, PIK3R5, CELA1, CD83, GTF2E2, FAM170A

Column: 41598_2025_1187_MOESM1_ESM.xls-Table_S9-Unnamed_7
Genes (41): IRF4, TMEM43, RFX2, ZNF276, RPH3AL, TPPP, ACKR3, HS3ST4, MYO16, STMN2, CCL20, TRPA1, APRT, DES, ATP1B4, SELL, STARD7, ZNFX1, MED25, NR4A1, GCA, KCNV2, BPIFB6, IQCE, NEFM, EPPK1, KLF15, A4GALT, NOP14, INPP4A, TBC1D8, CAPN10, TREM1, CAB39L, ZBED2, ZNF70, FCN1, RPS6KB2, APOBR, AP2S1, TMCC2
